Paper: PMC11369088 (part 1 of 2)
Gene lists read by software from the paper's tables and supplementary files (Rummagene). Names were converted to human gene symbols, whatever the organism studied; row order is not kept.

Column: 44320_2024_58_MOESM3_ESM.xlsx-WT-Gene_Symbol
Genes (697): RAP1A, FAT1, IPO5, PPP2R1A, NAP1L1, HSPD1, ABCD3, HSD17B12, NID1, SLC25A5, SLC25A13, TPM1, PSMA7, H4C2, HEXA, TOMM22, LTBP3, NDUFV1, EIF2S3, ATP1A1, CRYAB, RAB11B, CAND1, RPS10, ATP2A2, GRPEL1, RPS24, CTSB, EIF5A, RPS11, UBA1, PYGB, SDHB, UGDH, PSMD13, CLIC1, CKAP4, SEC22B, COLGALT1, RPS3, SRPRA, PC, DCTN1, SOD2, RAB5C, PSMB8, HAL, CCT6A, ATP5F1B, COPZ1, TOP2A, GNA11, MLEC, PSMB6, PLOD1, CTSH, AKR1B1, ERP44, VDAC1, HK2, GNB1, ATP5PB, PSMA5, DNAJC10, VASP, ACADM, TG, ACADL, RPL13, SRPX, SQLE, PSMC4, PMPCA, FUCA1, SERPINB5, VPS29, RAB7A, CTSZ, EPRS1, CCDC47, TMED7, GLUD1, ARCN1, ATP5PO, TMED10, PPM1B, COL18A1, ARL8B, AHCY, SNRNP200, RRBP1, ATP5F1A, RAB10, CAT, OS9, ECHS1, ALB, EIF4B, RPL26, SEMA3C, EEF2, NSF, HSPA8, ATP6V1B2, CCT7, DDB1, TMLHE, OXCT1, HNRNPH1, MAN1A1, PSMB1, POFUT1, PSMD2, NDUFA10, ARPC4, SCP2, ETFB, RAB35, COL12A1, GLG1, MESD, SERPINH1, SNRPD3, RPS7, HNRNPAB, PNPLA6, ATP6V1H, GNAO1, TUBA4A, OAT, RAB14, GOT2, MYH10, LAMTOR2, GNB2, POF1B, PLOD3, GNAI2, ACSL5, PGAM5, SLC25A3, ARF6, ATP1B3, NDUFA9, NARS1, PKP1, RHOA, NEFH, PSMC3, COPA, THBS1, IQGAP1, RPS18, TRAP1, PRMT1, CNPY3, PFN1, NPM1, YWHAQ, RPL19, COPB2, DDX39A, RTN4, MGST2, CHID1, MDH1, RPL6, TUBA1A, RPSA, NDUFS1, MBTPS1, HSPA13, TUFM, AGRN, HSP90AB1, PDIA3, ALDH2, ANXA1, CNPY4, RCN1, CYB5R3, MTHFD1L, HSPB1, NMT1, LMAN1, LAMB3, DLAT, IDH3A, PSMB2, FKBP2, SLC3A2, PSMA1, NOMO1, ETHE1, LRP1, SDR9C7, PSMA2, DDX5, TMOD3, UQCRFS1, RHEB, CALR, ARF4, BCAP31, COPS2, ARG1, MAN2B2, NOP56, OGDH, EMC1, LMNA, RPL4, VDAC2, SF3B3, COXFA4, PRDX4, NCLN, CCT5, HEXB, NPEPPS, TUBB, HNRNPK, RPS20, POR, CCT3, KPRP, ACTR3, KIF1B, TAF15, ACTG2, UFSP2, TFRC, DNM2, SEMA3E, RPL35, SDF2L1, NT5C2, HACD3, MSN, GNAS, HSD17B10, RPL17, EZR, IMMT, DSG1, VPS35, HSPE1, GAA, PGRMC1, PRKAR2A, PTPN1, SURF4, IDH2, MYOF, DNAJB11, ERLIN1, ACO2, CREBBP, RUVBL1, LDLR, PABPC1, GDI2, PRDX1, RPL9, DNAJA3, ERAP1, JAGN1, RPL13A, YWHAZ, SDF4, PLD2, PPP1CA, CDIPT, RPL8, DHCR24, DSC3, CALU, PKM, SDF2, P4HA2, ACLY, ALYREF, AGPAT2, HNRNPA3, TF, KARS1, XPO1, PSMB3, SCFD1, SFN, GMPS, DCN, SCPEP1, ACTB, EIF3I, CAPZA1, ACO1, MFGE8, RAB2A, PITPNB, HSPA1L, HTATSF1, CFL1, S100A6, GOSR1, NCAM1, ACTN1, PA2G4, P4HB, ITGA3, PLEC, CTSA, RAB25, PRDX2, PMPCB, ITGB1, CANX, SLC25A10, KPNB1, TRIP13, PPA1, GBA1, S100A11, SDHA, GSDMA, ARPC2, CAP1, PDHB, LAMC2, EPCAM, ZMPSTE24, GSTP1, BMP8B, PSMD1, RACK1, RPS16, HADHB, CDC42, FKBP8, SACM1L, NNT, TOMM20, RHOB, FASN, LMAN2, RBBP4, SND1, ANXA5, EML2, EIF6, ESYT1, RPS6, SYNCRIP, FKBP4, TMED9, MYL6, FLNB, COPG1, RPN1, AIFM1, TXN, PHGDH, MANF, EIF3A, HNRNPA2B1, TPM4, HSD17B4, TGM1, HSPA5, CRELD2, MCM7, H6PD, ACTN4, LBR, VCP, MYO1E, TPI1, EEF1G, PDCD6IP, SMARCC2, RPS3A, FCGBP, PGAM1, WDR91, RHOC, CTSD, DPYSL2, RARS1, IDH1, ALDH18A1, PPP2CB, TXNDC12, PSMC1, SPTLC1, ACOT7, DHX9, SFXN3, ACTR2, PSMB5, GPX8, CFL2, CROT, PSMB7, DSP, LAMB1, CLTC, RAP1B, EIF2S1, ARPC3, CCT2, IDH3B, TINAGL1, COL1A1, ADAM17, SGPL1, RPS4X, CYP51A1, ACAT1, HSPA1A, PLBD2, MMP2, ALOX12B, HYOU1, RAB6A, YBX1, TLN1, CPA4, ACOT2, HSP90AA1, HNRNPF, RPS14, FDPS, NIBAN3, LGALS3BP, PRKCSH, TXNDC5, VAT1, H1-0, ARHGDIA, PSMD3, SSR1, YWHAB, TUBB6, RPS5, CLPTM1L, YWHAH, HSPA9, HTRA1, PRPF8, ALDH9A1, SHMT2, HSPA2, SQOR, NEU1, PSMB4, PPIA, CAPZB, COL3A1, DAD1, CTNNB1, HNRNPU, CMAS, TECR, ERO1A, LDHA, RAB3D, CLU, RPS13, ATL3, LRPPRC, PRPS1, BLMH, SSR3, AP1B1, RPN2, SNU13, COX15, TPM3, NDUFS3, ANXA2, HNRNPC, JUP, RUVBL2, ACADS, GNAQ, PDIA4, PSMC2, ALDOA, TCP1, PPP2R2A, SLC1A4, LPL, PSMA4, AP2B1, HPRT1, ACTR1A, LETM1, INSRR, RPL24, PHB2, SEC61A1, ARF5, LDHB, AARS1, CSE1L, MMP19, MATN4, SLC25A24, TM9SF3, PCOLCE, RPLP0, CNPY2, PRDX3, PSMA6, HSPA4, RAB4A, DECR2, FARSA, SLC16A1, ATP1B1, NACA, PHB1, MIA3, EIF3D, H3-3B, TTLL12, SAR1A, ASAH1, NEDD4, ACAA2, ST3GAL1, PGK1, ATP6V0D1, RPS8, ISOC1, TYMS, PXDN, MCU, CCT8, PSMD11, MYH14, RALA, UAP1, PSMA3, ARL1, TAGLN2, TAP1, LRRC59, EIF5B, H2AZ2, YWHAG, CASP14, ATP6V1A, SPTLC2, VDAC3, CDH1, UBXN4, SNRPB, SELENOF, PPP1R7, SUCLG2, LRPAP1, IDE, ALDH3A2, YWHAE, SLC25A11, ADH5, PCYOX1L, DYNLL2, UQCRC2, PDIA5, CCT4, GANAB, HADHA, EIF4A1, CTNNA1, LGALS3, RBBP8, DYNC1H1, RAB21, TPP1, ANXA7, PFKM, RPL30, LYN, RPS9, DNAH11, TALDO1, NME2, APRT, ERMP1, ERLIN2, FABP5, ACSL1, SUCLA2, DLST, ATP13A1, PDIA6, SERPINF1, RAB5B, SLC27A4, CAPG, HNRNPA1, BCAM, HSPG2, CS, STT3B, DSTN, IVD, RALB, LAMA3, HNRNPUL2, RRAS2, PRSS1, BMP1, TARDBP, FLII, DARS1, TUBB4B, CYFIP1, SSBP1, ALDH7A1, PLTP, MCM3, FLNA, UGGT1, PFDN5, TMED2, RAB17, CUL5, ERP29, C1QBP, GAPDH, CTSL, ATP5F1C, ACACA, PLSCR2, SFPQ, LRRFIP2, FH, RAB33B, TKT, SPCS2, SEC11A, RPL11, PTBP1, UBA52, MYH7, PSMD14, TARS1, RHOG, RPL14, PPARD, STT3A, MDH2, DDOST, CHCHD3, NAGA, HSP90B1, AHNAK, EEF1D, H2BC9, DNAJC3, GGCT, CAPNS1, ACTBL2, MTAP, FN1, SNRPD1, RCN2, RAB23, RPL18, RAB1A, APEH, LTBP1, LYPLA1, GLCE, RPL3, ETF1, WDR1, NUCB1, SNX6, P4HA1, LAP3, SLC2A1, MCTS1, PPIB, CALM2, IKBIP, SSB, S100A16, PFKL, LAMC1, GNAI3, LGALSL, DHX15, COPB1

Column: 44320_2024_58_MOESM3_ESM.xlsx-A2234D-Gene_Symbol
Genes (545): DNAJB11, ALYREF, SLC25A5, MCM3, NCBP1, EPCAM, CFL1, GSDMA, DSTN, CAMK2D, PITPNA, CYP51A1, BMP1, WDR1, RC3H1, PPP2R2A, ERLIN1, PHB2, H4C2, RPL3, PTRH2, MCM7, PPM1L, NUCLEOLIN, MMP19, PTBP1, GNB2, DHX9, LONP1, RAB7A, SNX6, COPB2, ATP5F1B, S100A16, EIF4A1, NT5C2, CCT5, RPS7, BLVRB, POF1B, AHNAK, ADH5, DHRS7B, TNNC2, PSMD1, EPHA2, SNRPD1, HSPA2, CCDC80, FUCA1, DDX39B, RPL6, DNAJC10, PPIB, PRDX3, ARF5, HSPA9, P4HA1, MAN1A1, HSD17B4, GBA1, PSMB7, RHOA, RBM39, RAB11B, COPG1, RAP1B, UQCRC2, GAPDH, CAPZB, UGDH, PFN1, ACTB, GLA, NEDD4, HSPB1, NAGA, NOP53, IDH3A, TYMS, TUBB, TUBB3, SSR1, DLAT, HNRNPC, NSF, PDIA6, RPL13, CPA4, ERAP1, CAD, PRKAR2A, PSMD3, EFTUD2, ANXA4, PRDX4, PITPNB, ESYT1, HSPA5, ATP5F1A, CLIC4, PGAM1, VDAC3, ATP5F1C, ERP29, GCN1, BLMH, HADHB, RPS4X, HSP90AA1, GSTP1, OXCT1, TPM4, CTSD, CLU, ARPC3, API5, PYGM, TPM3, TXNDC5, ALDH3A2, PDIA4, LAMTOR2, MYBBP1A, AP2M1, SLC3A2, DDOST, COPG2, ARHGDIA, ALG5, HYOU1, TAOK3, ATP6V1B2, PTPN1, FXR1, TUBA1B, EFEMP1, RPS9, TMOD3, ACTN1, SERPINH1, TPI1, OAF, EXT1, MDH2, RPL24, RCN2, IDH3B, PHGDH, CKAP4, CRYAB, RACK1, RPN2, HNRNPUL2, PCYOX1, PGK1, RPS3A, WDR91, PPP1CA, CTSZ, SRPX2, THBS1, TRIP13, TARS1, TGM1, UFSP2, ACTG2, SEMA3E, RAC2, HSP90B1, NAP1L1, PSMC3, VPS13C, CUL4B, FLNA, HSPA8, SNRNP200, HTRA1, IDH1, PLOD1, HADHA, SND1, EIF4A3, RPN1, COPB1, PSMA1, TUBB4B, H1-0, COXFA4, SLC25A13, IDH3G, IARS1, GLG1, ANXA2, GANAB, PCYOX1L, IPO7, PCDH7, PPM1B, RCN1, YWHAZ, MYH14, RPS5, ACTR2, XPO1, RPSA, PXDN, VDAC1, RAB35, RAB2A, NARS1, DPYSL2, HSP90AB1, AHCY, EPRS1, CAND1, RAB3D, PYGB, PSMB3, APRT, COPZ1, AGRN, PSMC4, FCGBP, LAMC2, PDCD6IP, KIF1B, OS9, PSMA5, INSRR, SF3B1, ETF1, IDH2, CTNNB1, TKT, ANXA5, CCT8, LRPAP1, LSS, P4HB, CTSB, PHB1, CRIP2, PRSS1, FARSA, PSMB1, ARPC4, POGLUT1, SCPEP1, AGPS, FLNB, RAB1A, EIF3I, PRDX2, ACLY, TALDO1, GOT2, KARS1, CUL5, MMP2, EIF2S3, FASN, GSTM5, HPRT1, DNAJA2, RPL10, PSMA7, RPS3, OGDH, EEF1G, RPL13A, RPL35, MANF, FLII, RUVBL1, H2AC20, VCP, TECR, TXN, RAB5C, MTHFD1L, EIF3A, TPP1, NID1, ERLIN2, S100A11, GNA14, PPIA, CLTC, NME2, PPA2, RPS15, NPEPPS, GAA, EIF2S1, MYH1, ARF3, PLTP, JUP, EMILIN1, PLBD2, THBS3, RPL18A, NUP107, ALB, MYH10, LAMB3, PCNA, PSMD11, CAT, HSPE1, ARG1, IMMT, SEMA3B, SELENOF, DNAJC3, ATP2A2, SLC25A3, ST3GAL1, LMNA, AP3B1, IQGAP1, RPS24, MFGE8, NME1, MESD, SET, ALDH9A1, UBA52, RAB14, DCN, KPRP, GGCT, CHID1, GALNT2, SURF6, TPM1, RAB6A, KDELR2, PFKM, SEPTIN9, PKP1, SFXN3, ACADL, EEF2, PRKCSH, ALDH2, ATL3, SERPINB13, ACSL4, CDC42, KPNA4, EIF2B1, HAL, TMED10, HNRNPA2B1, MYH4, PSMD12, TLL2, ZMPSTE24, CANX, MDH1, PRDX1, VPS35, PRPF8, ANGPTL4, PFKL, MSN, MCM2, NOMO1, PSMB5, TMED9, SRPX, NDUFA9, CAPZA1, EIF5B, PPP2R1A, RARS1, MYOF, NAT10, RPL9, CCT7, DDX5, ARPC2, LDHB, VAT1, ATP6AP2, YWHAB, PSMB6, PA2G4, PREP, DARS1, CCT6A, YWHAQ, DSG1, RPS11, SSBP1, SEMA3C, RPL17, LRPPRC, RPA1, PSMB2, PSMA2, CALU, RPL19, TPM2, PDIA3, TTLL12, ITGB1, GNB1, FERMT2, RALB, IPO5, TRAP1, ACO2, PLOD3, ISOC1, ARF4, SRM, LRP1, HK1, RPL30, ATP1A1, ACTR3, TOP2A, UGGT1, ARFIP1, RPL14, ALDOC, AP1B1, YBX1, RAP1A, NUCB1, RAB8A, PRPS2, RTN4, SFN, AHCYL1, PCOLCE, LDHA, SLC25A24, CROT, HSPG2, PSMB4, RPLP0, RPL4, ATP5MF, CLIC1, NPM1, TINAGL1, PTGES3, CCT2, ALDH18A1, FN1, SYNCRIP, FKBP4, OAT, YWHAE, RECQL, ASH2L, PLEC, LMAN1, RAB10, ITGA3, RPS16, NONO, ANXA1, PC, TCP1, EHD4, SF3B3, PSAT1, RPS20, UBA1, HSPD1, SACM1L, EML2, PSMC2, PSMA4, H1-4, RPS18, SDHA, SUCLG2, HNRNPH1, CALR, FABP5, RPS8, HEXA, RPL18, CCT4, PSMB8, PSMC5, LGALS3BP, RRBP1, STT3A, RPS6, PSMA3, H2AZ2, LPL, SNRPD3, CS, TAGLN2, HNRNPU, HSPA13, HNRNPA1, SEC23A, RAB25, PKM, EIF6, DHX15, H3-3B, PRMT1, ADAM10, LAMB1, PSMA6, DSP, CYB5R3, HNRNPAB, NEIL3, TG, ENO3, ESYT2, ALDOA, NUMA1, PSMD6, ADAM17, EZR, EIF3L, SERPINF1, SEC61A1, PSMD14, COPA, AP2S1, PSMD13, DYNC1H1, PSMD2, ACSL5, MTAP, GDI1, SDF2, GDI2, ARCN1, AARS1, SLC2A1, CCT3

Column: 44320_2024_58_MOESM3_ESM.xlsx-C1264R-Gene_Symbol
Genes (1046): SRP68, MRPS14, TG, PGRMC1, PSMD6, H4C2, RPL10A, SPCS3, MON2, PLEC, ESYT1, SLC12A7, GOT2, AHSA1, THBS1, ACO2, FASN, TUBB2A, MYO1C, HSPG2, ECHS1, ARG2, KIF5B, GET3, SET, NSF, PSMA7, SPTAN1, NIPSNAP1, LONP1, MANBA, SLC27A4, ACSL4, MRPL15, VASP, TXNDC5, SNRPD1, DECR2, HTATIP2, LMNB2, PSMC6, FUBP3, PMPCA, MPST, SLC25A13, EGFR, HSP90AB1, GNB2, GPD2, CTSZ, SAR1A, NPEPPS, SEMA3C, HSPH1, PSMB1, KDELR1, POGLUT1, SERPINB13, PPIB, YWHAG, SSR1, NAA15, CCT2, EIF6, SEC24C, TST, SCAMP3, HADHB, VPS35, MEMO1, RRBP1, ATP13A1, ALDH3B2, ATP5F1A, CDH1, COPS2, SUCLG2, PHB1, SNU13, LRPPRC, PSMD1, ACTN4, VMP1, PSMA2, EPRS1, RAB43, CNPY3, CTSB, HSPA8, POGLUT2, HNRNPA1, SDF2, GHDC, CYB5R3, APOOL, MYH14, TECR, MDH2, DSTN, EIF3A, ABHD12, RDH11, ANXA5, TPI1, COPA, AHNAK, DNAJB11, ACAD9, ATP5PO, S100A6, CASP14, TPM1, STT3B, TMED7, RPS3A, ACSL5, GLS, ME2, MTHFD1L, NONO, HEXA, CLIC1, VWA5A, SAFB, PHF5A, LMNB1, RPS18, SLC25A5, AHCYL1, DLD, TIMM23, HIBCH, CLPTM1, PCYOX1, SCPEP1, GNS, DDOST, SEC11A, FABP5, SEC23A, HYOU1, RBM39, SEL1L, PNPT1, NARS1, NAP1L1, LSR, CCT5, LNPEP, BET1, PIP4K2C, LGMN, TOMM22, RAB7A, TRA2B, ARPC2, COLGALT1, GSDMA, PIGS, RPL17, PARP1, HACD3, RPL10, UBA52, VWA1, PSMB9, COX15, TIMM21, RPL30, EIF3H, LGALS3BP, COL18A1, LPCAT3, GNAQ, KRAS, PFKM, LDLR, RTN4, CCT8, RAB34, CANX, PA2G4, ERAP1, DSP, CNPY2, ATP1B3, ALDH2, CMPK2, NDUFA10, UGT1A1, SQOR, DLST, JAGN1, FGB, HNRNPH3, LYN, ALDH3A2, PDIA6, SNRPD3, ST13, ECSIT, PDIA4, UGGT1, PCK2, PCNA, ATP5F1C, CAND1, CNDP2, BMP1, ACADVL, CAP1, CNPY4, TYMS, GNB1, TM9SF2, CCN1, CTNND1, RPN1, DDX39A, CROT, SDF2L1, LMNA, NACA, ABCD3, ERP44, GCAT, RPL19, UFSP2, LAMC1, ACSL1, CRELD2, PSMC2, FGA, RHEB, ARF6, RPS14, NQO1, P4HA1, SLC25A20, TMED4, RALB, ANXA1, CRTAP, SPTLC1, ADSS2, RPS8, EEF1E1, BZW2, MICU2, LRP1, AKR1A1, MYO1D, FLNB, TMED10, PRDX1, TUBA4A, AGA, PITRM1, HMGCS1, LDHB, SIL1, VIM, PLOD1, AHCY, ATP1A1, PTCD3, LMAN2, TUBB6, RAB11A, ATL3, CCT7, PDGFRB, PNPLA6, PRMT5, ITGAV, NME2, MRPL41, C3, PSMA3, RAB18, LAMB1, ATP5PB, ANXA2, HK1, STT3A, SSR4, RAB21, PLOD3, CLPX, PCCA, RPL24, PRKCSH, TACSTD2, NDUFS1, LPL, SRC, HSPA9, SRSF6, RCN1, ACTG2, TOR1A, RAB23, CPT2, PSMD2, PSMB2, MCM4, TOR1B, FUCA1, GSN, EPHA2, VCP, SNRPA1, RHOA, FN1, SACM1L, TUBA1C, SRPX, AGPS, UQCRC1, RETSAT, MGLL, PYGB, RHOC, MRPL4, GSTP1, GLUD1, TXN, FGG, NANS, SUN2, LAMA3, FKBP8, RPL11, PLTP, ARPC4, MANF, PDHB, SDHB, FBL, RPS16, NNT, SLC25A11, EPCAM, SFPQ, HSD3B7, TAGLN2, VDAC3, HNRNPH1, RPL14, NCCRP1, MRPS34, SEC61A1, PSMD11, RAB14, SDHA, COPB1, HSPB1, IVD, NOMO1, H2AC20, CCDC80, RAB38, HNRNPAB, PSMD12, GNAO1, S100A11, RPS9, TTLL12, TOP2A, ACOT8, PSMD13, ARL8A, GSTM2, ATPAF2, PTDSS1, ARL8B, EIF3I, PGK1, CDH3, EML2, PREP, SHMT2, COL12A1, BLMH, ENTPD5, RPS3, PSPC1, CYFIP1, SLC25A24, RCN2, GM2A, NAGA, ACADS, H2AZ2, CALR, NUMA1, LLGL2, GOSR1, DAP3, HSPD1, G3BP1, SRSF7, HSD17B12, NEDD4, MRPL40, CLU, HSDL2, COPG2, CLDN6, RPS24, HSD17B10, CTNNA1, PSMC5, OS9, OSBP, NID1, CDC37, MRPL19, PRDX3, ATIC, AKR1B1, PCOLCE, RPL35A, MCCC2, PRKACB, SEC61B, CALM1, SF3B1, HNRNPC, EIF4A1, MDH1, PLS3, PSMD4, LSM2, NUP210, ERMP1, FDPS, IQGAP1, ATP5IF1, IPO5, MOSPD1, PTBP1, HTRA2, TM9SF4, IST1, GABRP, CLIC4, TM9SF3, RAB2A, RUVBL1, SEPTIN7, IMMT, PLAA, FUS, UXS1, AP2A1, THEM6, TRAP1, MCM6, RCC2, HP1BP3, GNA11, PRPF8, AIFM1, DCN, PHGDH, LTBP1, DHRS7B, CDH16, RAB3D, SERPINH1, ACTR3, SYPL1, FADS1, DRG1, MAN2B2, DHRS9, HNRNPL, RAC2, MCU, YME1L1, FASTKD4, H1-0, ATP2A2, RPSA, ACTBL2, TMED9, DHX9, SCRIB, AASS, SOAT1, RPL3, NPC2, SLC25A12, VAT1, PSMC1, HCK, RPS6, MTCH1, ALDH6A1, CD151, WARS1, RPS20, COPZ1, DNAJC3, PSMA6, PIGT, PISD, NDUFS2, TBL2, ETF1, IKBIP, SERPINF1, PKM, EIF2S3, ELOB, PSMB7, TMX2, ZC3HAV1, PSMA5, CDC42, HSD17B4, LETM1, HNRNPM, ATP6V0D1, MCCC1, PPL, DNAH12, CYP51A1, LAMC2, PI4K2A, PRMT1, FLNA, RUVBL2, BRI3BP, HNRNPUL2, SUMF2, VPS13B, TLN1, NDUFA9, TKT, TCP1, PKP1, FKBP2, TIMM17A, GDI2, PPP2R1A, POF1B, SCCPDH, CHDH, UBA3, INHBE, RNH1, WDR1, GSR, ERP29, OGDH, ATP6V1A, APMAP, DNPEP, VCL, INSRR, LAMTOR1, ABCE1, HSP90B1, PCYOX1L, RAB6A, MLEC, CCT6A, ITGB4, DHX15, GORASP2, ATP6AP2, RPL18, FAF2, NUCB1, SERPINB5, SLC25A10, TUSC3, SLC48A1, PC, TGM1, RPL6, SSR3, UQCRFS1, HSPA5, TUBB4B, SUCLG1, TOR2A, PRSS1, SEMA3E, DLAT, G6PC1, FERMT1, CMAS, MIA3, EEF1B2, EEF1D, DDX5, PPP1CB, SDCBP, PSMC3, SPTLC2, NUCB2, PABPN1, SUCLA2, FAM8A1, ARHGDIA, DHODH, NDUFB8, YES1, HNRNPF, MT-CO2, RPS7, IARS2, PFN1, NDUFAF3, SCAMP2, TEFM, PXDN, LGALSL, POR, CNP, CFL1, SRM, YWHAE, ACADM, EMC4, TMED5, SPTBN2, ITGA3, NDUFA5, CAPRIN1, LSS, NDUFAF1, ALDH7A1, RPS13, CYP20A1, TPM4, RPS4X, ACTN1, CAPG, IARS1, CCT4, CCDC47, LRRC59, FBXO6, SND1, EEF2, NSDHL, AARS1, RAB1A, RPL8, CPA4, ERO1B, DCAKD, TFRC, TMEM43, YBX3, DYNC1H1, GCDH, EIF3D, TPM3, PLXNB2, ACTB, MATN4, CPT1A, ACOX1, RPL7, COXFA4, CFL2, OAT, PCBP2, RALA, C1QBP, TMLHE, HSPA1A, SLC2A1, MFGE8, KIF1B, SLC25A3, DNM2, OAF, RPS28, MRPL18, NOP56, MAN2B1, MYO1B, EDEM3, CALU, COL4A1, PPP2R2A, ACSL3, NDUFV1, MTCH2, ARF5, HAL, SLC1A4, ALDH18A1, OPA1, SSBP1, EMC8, SEC22B, GLA, PRKAR1A, NLN, H3-3B, NOP58, NEU1, ACAT1, MCM3, GDPD3, HRAS, PPA1, FUCA2, RAB10, LOXL4, KTN1, LRPAP1, CCPG1, EIF4A3, MARK2, SLC3A2, CAPN5, GAPDH, RHOB, MTHFD1, IDE, SGPL1, VTI1B, TPP1, DAD1, RPL13, PSMB6, PTGR1, GNAS, ACOT2, PFKL, PSMB3, ASAH1, ALDH9A1, PRCP, FXR1, HNRNPU, NDUFS3, TARDBP, SNRNP200, SLC35B1, RAP1A, ACTR1A, GALNT2, ATP2B1, HDLBP, PTRH2, GAA, HTATSF1, HTRA1, MCM2, EFEMP2, STOML2, MGST2, MYOF, PSMA4, PDIA3, AP2M1, ANXA7, PRKAR2A, DNAJA2, NENF, CRYAB, CAT, RPL31, NDUFC2, CANT1, NT5C2, KHSRP, LAMTOR2, GPX8, ARG1, RPA1, EIF3C, MESD, ATP1B1, SQLE, PSMA1, HNRNPA2B1, PABPC1, SURF4, YWHAB, PDIA5, AP1B1, ACADL, TMOD3, COX5B, HSPA4, HMGN1, GDF15, MSLN, BLVRB, HSP90AA1, RPL34, CTSL, TUBA1A, DSG1, HEXB, ACTR2, DNAJC10, SF1, FH, COPG1, DDX19B, TAP1, CKAP4, COMT, RAB25, RBBP7, ADH5, ESYT2, H6PD, ATP5F1B, PHB2, MMP19, RAB8A, PRDX5, JUP, RAB4B, SCP2, MCM7, CS, BCAP31, CTSH, RAB5C, CHID1, TUFM, EEF1G, ESD, RPL13A, CPOX, NUCLEOLIN, TAS1R2, PLBD2, MYL6, SEPTIN9, SARDH, APRT, SRPRA, RARS1, GRPEL1, RAP1B, DARS1, APP, RACK1, AGPAT2, RPL35, TIMM44, RHBDD1, CTSD, ARF4, ACOT7, MRPL28, GAN, XPO1, MAN1A1, ACAD8, H1-4, PGAM1, ITGB1, ACOT9, CSNK2A1, GPAA1, PSMC4, RRAS, YBX1, PRXL2A, VDAC2, DNAJA3, MRPL49, UQCRC2, CTSA, RPS15, EMC1, NEIL3, ACLY, PSMD3, ERLEC1, TRIM29, ARCN1, RPL9, MTAP, ATP5PF, TUBAL3, PSMB5, DHCR7, TOR1AIP1, PTPN1, THNSL1, CTNNB1, NCLN, OTUB1, TTC13, SELENOF, FAR1, RPS5, STX5, OLA1, TMT1A, POFUT1, UBXN4, POGLUT3, TJP2, MYO1E, RPL26, SPCS2, SOD2, FKBP4, H2BC9, USP7, EIF3B, RPS11, EFTUD2, STAT3, COX4I1, ZMPSTE24, NT5C3A, ELAVL1, GNAI3, CDIPT, CALML3, TAPBP, PSMB4, RTN3, NOLC1, HPRT1, DDB1, ATP5F1D, RPLP0, PDCD6IP, TGFB2, HSPE1, COPB2, LBR, IDH3B, MRPL21, FKBP11, ARPC3, LMAN1, KARS1, PPIA, CAPZA2, TMEM33, ETHE1, ERLIN1, IDH3A, PRPS1L1, P4HB, SFXN3, CAPZB, COL3A1, EIF2S1, MBTPS1, YWHAZ, TXNDC12, FCGBP, TF, EZR, ARL1, WFDC2, HM13, YWHAQ, IDH2, TINAGL1, SYNCRIP, ELMOD2, IDH1, FNTA, MINPP1, ATL2, LTBP3, YWHAH, RHOG, SF3B3, LAMB2, MSN, RPN2, ACAA2, MYBBP1A, GNA13, FLII, DPYSL2, AGRN, CCT3, CDK18, SEC23B, ADAM17, ALYREF, FDXR, TUBB, HSPA1L, EIF5A, RAB35, PRDX2, HNRNPK, GANAB, TMED2, UGDH, OXCT1, TMX3, ACOT13, NAT10, SNX2, ATP6V1B2, GBA1, LAMB3, RPL12, GDI1, PITPNB, PSMD14, RRAS2, NPM1, BCAM, UBA1, SUMF1, SFN, ANXA8, PDLIM5, CLTC, H2AX, ATP1A2, PMPCB, BMP8B, RAB5B, ALG5, ALG2, AAAS, MAGT1, GSTM5, VDAC1, ERLIN2, HADHA, FARSA, RPL18A, GNAI2, GFM1, ISOC1, ERGIC1, EVPL

Column: 44320_2024_58_MOESM3_ESM.xlsx-C1264R-ML240-Gene_Symbol
Genes (394): TCP1, SF3A3, CCT4, PSMA4, CS, PITRM1, RAP2B, DLD, WDR1, ATP2C1, PDIA3, EPRS1, C1QBP, ACTBL2, RAB7A, NOMO1, TRA2B, RUVBL1, NSF, P4HA1, ABCD3, RAB10, ANXA1, HSP90B1, CAP1, ACO2, GSTM5, LGALS3, SAR1A, MGST2, BCAP31, SDF2L1, MTHFD1L, SSBP1, CLTC, SEL1L, ATP5PB, PRKCSH, STT3A, FBXO2, HNRNPU, PTGR1, PGRMC1, GNAI2, PHB1, GLUD1, DLST, SLC25A10, OS9, WARS1, CCT8, HPRT1, SACM1L, CTNNA1, PNPLA6, HSD17B10, UGGT1, CLU, ITGA3, MDH2, TG, CAPG, TUBB4B, COPB2, SEC61A1, HP1BP3, PSMB1, LRPAP1, RPL11, VPS35, HSPA8, CCT7, DDX39A, HSP90AB1, TIMM44, SERPINH1, PRR14L, NEO1, KPNB1, UBXN4, CFL1, S100A11, ATP1B1, SLC25A13, LUC7L3, CDV3, RAB6A, SPRYD7, UBA52, ANXA2, TOR1AIP1, LRP1, THBS1, EMC4, ATP13A1, COPG1, MANF, VDAC3, ACSL4, DSP, FKBP2, H1-0, PRKAR2A, ECHS1, RPL18A, ATP5PO, SLC27A4, SLC7A5, NUCLEOLIN, FKBP8, CCT6A, EEF2, KRAS, RHEB, VCP, SLC3A2, AKR1B1, PSMA6, RPL23, TECR, ERP44, ATP5F1C, KTN1, MCM3, PTBP1, RAP1B, FKBP4, ATP1A1, P4HB, ABCB7, RAB8B, CRYAB, LBR, CYP51A1, PSMA1, HSPA5, DDX5, RPS8, TMED10, FARSA, ARG2, COXFA4, DYNC1LI1, DARS1, PLOD1, DNAJC10, SHMT2, BDKRB1, EIF3B, KIF1B, SFXN3, PSMA3, PDE8B, SDHA, UGDH, PFKL, RPL7, DNAJC3, PFN1, RPS3, HNRNPA0, PPIB, ARPC5, PSMB7, GNA11, PDHB, RPSA, TRAP1, TAS1R2, HSPD1, HAGH, HTATSF1, RPS4X, CCT3, HSPA1L, ACSL5, SF3B1, SEC11A, TUBA1A, RHOA, SNRNP70, SPTLC1, HADHA, HNRNPC, RPS13, SERPINF1, APRT, MYOF, H4C2, RAB1A, ATP5F1A, HNRNPA2B1, CTNND1, MCM7, RPL4, PHGDH, SURF4, KRT8, PRDX5, TMOD3, HNRNPH1, SELENOF, LAMC2, RPS3A, RAB11A, PARP1, UQCRC2, AHNAK, LSS, FCGBP, MDH1, RPN1, SCPEP1, HNRNPK, YWHAE, PPA2, PGK1, PHB2, RPL30, STXBP2, LPL, RALA, YWHAZ, GANAB, RARS1, PDIA4, CTSB, DLAT, TRMT10C, TIMM21, RPL6, RPS7, LDHA, PSMA2, IDH3G, IDH2, RCN2, IDE, ACADL, GRPEL1, ACLY, HNRNPF, GSTP1, OXCT1, MT-ATP8, YWHAG, YARS1, ACAT1, ACADM, RRBP1, H3-3B, PPIC, GFM1, PSMA7, SND1, GNAO1, ERLIN2, NAP1L1, SNU13, NPM1, NID1, HNRNPAB, DDX21, ATP6V1A, PSMD11, ERLIN1, CNDP2, COX5B, HTRA1, DYNC1H1, DHRS9, HSPA9, ITGB1, SSR3, ERP29, RRAS2, HNRNPA3, CSPG4, DNAJB11, ALDOA, TGM1, EIF2B2, RPS14, RPL13, NUCB2, RPS24, GAPDH, SYNCRIP, PSMB5, ARPC4, LPCAT3, HYOU1, HSPE1, TUBB, CALU, IDH3A, ATP2A2, TXNDC5, VDAC2, LAMB1, GNB1, RPLP0, MTAP, ALDH9A1, UFSP2, CYB5R3, CANX, RPN2, RPL13A, PPP2CB, TXNDC12, HNRNPUL2, LAMB3, RPL14, SUCLG2, GDI2, EZR, SLC16A1, NNT, PA2G4, AARS1, TFRC, SLC25A24, LAMTOR2, HNRNPA1, RAB8A, PABPC1, HSP90AA1, CDC42, PKM, PDIA6, TINAGL1, DSTN, SCP2, SEMA3E, RPS16, TIMM23, ACTR2, LCLAT1, RAB5C, LRPPRC, CALR, PSMD3, RALB, ARL8B, ACACA, PSMC2, MYO1D, H1-4, CKAP4, PSMC4, H6PD, RACK1, LAD1, SUCLA2, RAB14, TPI1, EEF1G, ESYT1, AK3, ALDH2, PTPN1, RCN1, IVD, CAND1, VDAC1, TSFM, ERAP1, SLC25A5, HADHB, FN1, PC, LDHB, ATP2B1, PRSS1, PSMC3, HNRNPM, HSD17B12, COL3A1, LMAN1, GNAS, CSRP1, SPCS2, ACTB, RAB5B, CTSD, IARS1, ATP5F1B, RPS20, MESD, RPL17, SLC25A3, PPIA, RPL3

Column: 44320_2024_58_MOESM4_ESM.xlsx-WT_DEP-name
Genes (355): ITGA3, RARS1, RPS6, SEC61A1, VDAC2, TPI1, ASAH1, SLC25A5, YWHAB, CALU, SEC11A, NEU1, SCPEP1, CNPY3, EIF5A, CYFIP1, ITGB1, RPS4X, SNRPD3, RPL13, RAB2A, HEXB, OS9, PGK1, ERP44, RPS3A, ADH5, H4C2, ANXA2, LAMC2, ARF4, TXNDC5, COPB2, JUP, HSP90B1, GOT2, CFL1, CLU, OAT, VDAC1, VPS35, GNB2, ARF5, GNAS, PA2G4, WDR91, IDH3A, TG, CLTC, SFN, ACO1, ATP2A2, CCT4, VCP, DSP, RPS24, PLEC, PPP1CA, DNAJB11, STT3A, RPL9, ACTB, FKBP2, MYH10, ACADS, RPS11, RACK1, FN1, CMAS, PSMB5, P4HB, SERPINF1, RALB, RPS3, HSPE1, HSD17B4, CCT5, HSPA9, RAB1A, HNRNPA3, PRDX1, IDH2, HSPA13, INSRR, NAGA, RPS9, OGDH, CCT6A, RAB14, TUBA1A, RPS5, COL12A1, CHID1, RAB25, HNRNPU, KARS1, ACOT7, PSMA3, PHB2, CRYAB, DNAJC3, YWHAQ, DDX5, SSR3, LGALS3BP, CCT2, RPL6, GLUD1, RPS8, MDH2, HADHB, COPZ1, MMP19, HTATSF1, RPL19, RAB11B, MSN, LAMB3, TTLL12, MYH14, DCN, AHNAK, COXFA4, HSPA8, PLOD3, RAP1B, DNAH11, TFRC, GAA, PRDX2, PSMD3, CKAP4, CYB5R3, CDH1, AKR1B1, ACTG2, FCGBP, TYMS, COPG1, ARL8B, NPM1, HSPD1, UGGT1, NID1, FABP5, CCT8, ATP5F1A, S100A6, AARS1, DYNC1H1, EIF5B, PCOLCE, ACTR3, CALR, LRRC59, LRP1, TMLHE, SDF2L1, GANAB, CTNNA1, SLC2A1, LMAN2, ALB, EPRS1, BCAP31, TALDO1, SND1, TUBB4B, EIF4A1, CCT3, ALDH9A1, ACADL, SLC25A13, YWHAZ, SEMA3E, GDI2, DSTN, FLNA, HTRA1, CDC42, CTSL, S100A16, CANX, UBA1, MESD, DDX39A, PRMT1, PSMC1, BMP1, PSMD13, RPN1, RPL35, COPA, HNRNPA2B1, ALDH2, NNT, PPIB, ACSL1, H2BC9, KPRP, PPIA, PSMB7, EPCAM, DARS1, PKM, PKP1, LYN, EEF2, YBX1, RRBP1, CTSD, RAB6A, PSMB4, PRDX3, RCN1, FUCA1, RPN2, PDIA6, EEF1D, CYP51A1, YWHAG, DLST, PSMB3, HSPA5, HADHA, SUCLA2, ZMPSTE24, NOMO1, SLC25A3, PRPS1, GBA1, PHB1, ALDOA, HSD17B12, LDLR, TMED10, PHGDH, RPL30, PSMA6, ANXA1, PLOD1, MANF, LRPAP1, TGM1, TINAGL1, PSMA7, H3-3B, ERAP1, MTHFD1L, ARCN1, CTSZ, UGDH, SELENOF, SEMA3C, CS, SDR9C7, MLEC, WDR1, NUCB1, VAT1, RPS18, DAD1, EEF1G, TPM1, ACO2, TCP1, PDIA3, ACAA2, RPS7, LRPPRC, HSP90AB1, RAB7A, SUCLG2, POF1B, P4HA1, LPL, C1QBP, ADAM17, SDHB, PSMA2, S100A11, DNAJC10, CCT7, TPM3, HEXA, THBS1, PPM1B, PRKCSH, YWHAE, TUBB, TMOD3, PSMA1, ARPC3, AGRN, PSMA5, HNRNPA1, ST3GAL1, POR, RPL26, PFN1, ERP29, HNRNPH1, RPL17, PSMD14, DDOST, PGRMC1, RPLP0, AIFM1, LMAN1, EIF2S1, H1-0, MYOF, GAPDH, RPL14, CAT, RPSA, DDB1, LDHA, COLGALT1, HSP90AA1, RPS16, ATP5F1B, NDUFV1, SLC25A24, RPS13, ATP1A1, NSF, SERPINH1, RPS14, GNAI2, HYOU1, ISOC1, RCN2, ARG1, SEC22B, SHMT2, CLIC1, UFSP2, NME2, AHCY, PDIA4, PSMB2, H2AZ2, ARHGDIA, ARPC4, TXNDC12, UBA52, RAB10, RAB5C, GPX8, RPL24, PRKAR2A, MMP2, MFGE8, DSG1
